Paper: PMC6822503
Gene lists read by software from the paper's tables and supplementary files (Rummagene). Names were converted to human gene symbols, whatever the organism studied; row order is not kept.

Column: BSR-2019-2235_supp.xlsx-Sheet1-Unnamed_11; BSR-2019-2235_supp.xlsx-Sheet1-Unnamed_16
Caption: Supplementary Table S1  Click here for additional data file
Genes (8): CHAF1A TTC8 PCDH15 ALMS1 MERTK TUBGCP6 CHM RPGR
